Gene lists read by software from the paper's tables and supplementary files (Rummagene). Names were converted to human gene symbols, whatever the organism studied; row order is not kept.

Genes (9): CASP6, UBB, CASP3, TBP, CASP8, CASP10, RPL7, CASP7, CASP9
Column: Table_1.docx-0-Supplementary_Table_1_Summary_of_primer_sequences_for_RT-PCR_and_real-time_RT-PCR_and_expected_product_sizes
Caption: conditions, sequences of primer pairs for caspases, and expected product sizes are listed in **Supplementary Table 1**  Click here for additional data file

Paper: PMC7907442
